Paper: PMC5370220
Gene lists read by software from the paper's tables and supplementary files (Rummagene). Names were converted to human gene symbols, whatever the organism studied; row order is not kept.

Column: MGG3-5-130.nxml--Gene
Caption: psychotropic, analgesic, ADHD, and MTHFR. Polymorphisms affecting drug metabolism or response were tested for **1**  Pharmacogenomically relevant variations identified in AH using genotyping methodsMTHFRCYP2D6Potential adverse eventsCOMTADRA2AReduced response to ADHD drugsCYP2C19CYP2C9CYP3A4CYP2B6CYP1A2rs2470890 (*1B or 5347T>C)OPRM1
Genes (10): ADRA2A COMT CYP1A2 CYP2B6 CYP2C19 CYP2C9 CYP2D6 CYP3A4 MTHFR OPRM1
